Gene lists read by software from the paper's tables and supplementary files (Rummagene). Names were converted to human gene symbols, whatever the organism studied; row order is not kept.

Genes (2255): ACOXL CX3CR1 RIN1 HLA-C NCALD METTL2B ANGPTL2 AMPD2 UBXN10 KIRREL1 COL5A3 MIB2 RETN CYP2F1 DENND6A LTK CDH13 VASN SBK1 PTPRJ IFNGR1 CPA3 METTL6 ZBTB7C PLEKHF1 C1QA XPNPEP2 NFKBIA ADH7 ICAM2 PCID2 SAMD3 HOGA1 PON1 ADIRF SCUBE2 ITGAD SACK1G LCNL1 XBP1 PAN2 GZMK FCGR2B GNA13 TAGLN2 CRACDL CIBAR2 SNX20 B4GALT6 IQCC FTH1 THBS3 GPAT3 RRBP1 CDKL1 PODXL STPG1 CDC16 USP44 OR5AN1 OXCT2 ACSM1 TFEC ASCL2 RORA MYO6 RIC8B LIM2 C1orf21 DYNLT3 DNAH6 AADACL4 HACD2 CCL4L2 NBPF20 IRF1 DENND4C SYNJ2 OR4C3 ADARB1 TENT5D SEC24C IFNA13 RAB27A IL31RA PRKAB1 LRRC63 SLITRK5 CNIH3 PKIG GZMA ODAD2 PAG1 THOC3 SEC22C POMT1 NFATC3 GREM2 PDZD4 NINJ1 METTL21C RDH8 TGS1 NYAP2 ERN1 CRNN GPR18 NBDY TMEM64 MAPRE2 PPP1R37 INMT PEX26 WDR18 C7orf57 OR56A4 TTC38 USP30 SEMA5A IRGM STAT4 AQP7 GFPT2 LY86 TENT4B TPBG TMEM184B PRRC2B VSIG1 BMX AKR1B1 MSN DENND2A KLHDC4 KRTAP12-3 ARHGEF6 TCF7L2 FGD2 IGSF11 CD300A PLXDC1 CIMIP2B MED30 TMCO4 GRK4 PLGRKT MCM8 GGA1 NMU PPP1R15A ABCF2 RIMS3 CYB5B IGF2 SLC30A7 FAM47E ELP3 RPS9 RNF217 STK10 RAB38 PTPN13 ADPGK ZFP57 SGK1 TIFA TPST2 PRXL2C EMP1 NIBAN2 RNF144A FHIP1B KRABD5 CD19 TMEM63A NECTIN2 LYSMD2 TAGAP DOK6 TRADD RAB18 IFNE DNAH7 CMA1 OR4D1 OR2Y1 GRK2 GAP43 EEPD1 AQP3 WNT7A DOLPP1 GBP5 MGAT5 CCR1 RALGDS ZNF600 USP2 DISC1 ATP12A YES1 ELN CYSTM1 GAS2L1 ARMC2 TYRO3 RAB36 COL1A2 AGBL1 DMKN MED12L KISS1 IL15 TBX19 ADRB2 FURIN ZNF853 HEXA CELF6 KANSL1 PCP2 GML SPTBN5 SEC31B RGS3 DAPK2 RGSL1 FXYD2 HDAC9 CCNC MAB21L4 VCL COLGALT2 PCSK9 NUS1 SLC16A6 SMIM3 SWT1 MYO1A REDIC1 JCAD PLA2G2C LAMA2 PLXNC1 OSTF1 XAF1 ELMO2 ZNF566 WASHC1 GATAD2A ADAT2 BEGAIN C3orf18 TNFRSF1A CTDSP1 LYPD6B TMC1 AQP9 RBM43 APOBEC3G ACVR2B SLC17A2 ARL5C S100A6 TNIP1 BTD OAS3 PDZK1 MPZL3 PACSIN2 FER DGLUCY BAIAP2 HTR1D PIR TMEM117 ANXA1 ZBTB11 SLC17A3 CDC7 C1QTNF3 RLN2 KYAT3 CPZ S100B D2HGDH TGM4 TLCD2 PLAT ETFB NR3C2 PALD1 AGAP1 ABCB4 CTC1 SLAMF8 MYC OR56A1 CEBPD RASGEF1B CMC1 PSMC4 STEAP1B KIFC3 PHC2 PTPRE S1PR4 LEKR1 MID1IP1 BRME1 IL2RG JAKMIP3 GCNT4 CDKL4 DKK3 GTSF1 P2RX1 MSC IFNA14 ELOVL4 NEU2 TLE4 GRIP1 NT5M PELI2 TMEM109 IL17C CRELD2 ZCWPW2 RBMS1 TMEM171 B4GALT1 PIK3C2B FLG2 LONRF3 CALHM6 CORO7-PAM16 LIPC MMP9 ARHGEF19 CDC20B NLRP1 FSD2 PLAUR CYTH3 GPR34 WDFY2 SLC9A5 TRERF1 SH3BP5 CSH1 TNFSF10 AZIN2 NFKBID WDSUB1 CFAP77 ERICH2 GTF3C1 NUB1 METTL24 CCDC12 KAT2B RIPOR2 MRPL14 CDHR2 GPBAR1 NUDT8 PRSS3 ZNF683 NIBAN1 NTRK1 MAP10 NEO1 SH3BGRL2 STK24 MYL4 CSNK1E GYG1 SIGLEC8 MIGA2 CP SP140L CLEC4D MAPT SPON1 ITGAM LATS2 MICU1 ABCA9 IL20RA RGS9 XK SVIL CD163L1 PHF21A ST8SIA4 ABCA7 CLMB UCN3 COPZ1 LRIF1 SLC5A1 ADM LMO2 TFAM KLHL31 SIGLEC15 SLC2A8 ALDH1A1 FCGRT MEAK7 TMBIM1 UPP1 SLC12A3 TNFAIP3 CPQ RHBDL2 WHAMM PDCL2 VPS37B RLN3 BHLHE40 RPS6KA3 OSM ARFGEF3 MLLT6 ITGA6 EPHA1 CHIA WDR59 EPHX4 ACKR3 SLC2A1 C20orf141 BANK1 MBOAT1 ACTA2 ARB2A IFNA4 CDHR1 KCNJ5 CLIC5 TBC1D3B FYCO1 FBN3 LRRC72 DSTN MIDEAS OR52W1 RAI14 LACTBL1 NSMCE1 RNF43 KIT ARHGAP32 DNMBP APOBEC3H FOS TMEM132C TVP23A DNAAF11 IL12RB2 ASB2 UNC119 HMSD RASSF2 APELA IFNW1 FRY DENND11 FADS3 TGFB1 SOSTDC1 SLAIN1 NFKBIB APOBR OR6S1 HSD17B3 RSPO1 LRRC74B GORASP1 EPG5 ZDHHC14 SOX13 SLC11A1 HACL1 KRT19 GBX2 TNFRSF25 MCUR1 TSG101 GHRL POTEC ADAMTS8 SAA2-SAA4 BCL9 KCTD6 HOPX DTWD2 TK2 ALKBH3 TGFB2 CRABP1 KCNH7 CEP97 NMD3 TMEM71 ITGA5 ATXN1L LCE5A SCIN DHRS9 PZP PPAN-P2RY11 GSDMD PLEKHA6 CSF2 WDR43 EOMES LRRC8C SSBP4 SOS1 VPS16 EGFR IFNL1 POFUT2 TMEM8B IFNA2 PEBP4 PRNP GOLIM4 LYN TACO1 PRMT7 SLCO3A1 MLC1 MYOM2 CTU2 SLC19A3 PLCB1 BEX5 AKR1D1 EML1 SPTLC2 MS4A1 ZMYM1 KRABD1 TRIM44 EGFLAM NEK6 CRTAM SPATA31D3 MS4A5 CCDC57 PACS1 LRP12 C8B NRIP3 SHARPIN GLB1L2 MMP24OS CDC73 APOBEC3B HNRNPLL NBAS APBA1 NKPD1 KCNA2 C1orf162 KRTAP12-4 CYB561 ACE UEVLD WWC2 LRRC37B OR4D2 FBXO3 IRAK2 PRELP SQSTM1 CLDN12 VAV1 CIMAP2 TMCC3 OSBPL7 GDPD5 TNFSF14 TSPAN15 LOXL4 IFIH1 SLC34A1 MLN S1PR5 RTP5 ROR2 CYB5R2 REEP5 LSP1 EPAS1 GLIS3 GATB CROT ZNF333 GPR75-ASB3 TGM3 SIRPB1 HAND1 KIAA0513 PLPPR5 SLC35H1 TOR2A LPAR3 RAG1 GLIPR1 ENPP2 TANC1 STKLD1 IGSF6 RRM2B BACE2 FCRLB ZNF516 EI24 SLC25A36 FSTL4 ANKRD46 CEACAM7 HLA-G SIPA1L2 VIPR1 KCTD3 CLDN24 AKR1C4 FBLN2 PITRM1 SYTL1 KLF2 CCDC169 TENT5A TSPAN2 HCST CTH TESC CXorf65 HELZ POLR1E CDH22 CASP1 HDGFL3 MKNK1 LRRC46 SCN4A CXCL12 DUSP6 ADAM8 TREML2 PRSS1 DLEC1 INSYN2A TGFBR3 RHOQ ZFYVE28 ARHGEF17 CCL3L1 NIPAL4 P2RX4 ZHX2 TMEM63B FERMT2 RTP2 CCL20 NEK7 FOSL2 GPR150 RPS6KA5 KCNQ3 TENT2 IL23A CLDN22 PARVG TRAPPC3L CHST12 RFESD PLA2G5 QPCT HIVEP3 ANO6 NELL2 MAP3K20 ACSL6 PLCXD2 FGR STIM1 PLEKHO2 SCUBE1 ADA SARS2 ADAMTS10 PHLDB2 SIGLEC9 C2CD4B ABCG1 XDH GLIPR2 UTP4 JAKMIP1 RMDN3 RUNX2 LY9 UBA3 PCGF5 TAMALIN CLU CHCHD5 GPR82 CRTAC1 NTN4 GGA3 VWDE GUCA1C STARD3NL SLC9A2 RCAN3 TMPRSS2 RPS6KA1 PIK3R5 RPS27A PCSK6 FBXO48 ATF7IP2 LRRC37A3 SASH3 OR10H1 NKAP GEMIN7 TRPM8 TBX21 SUPT3H LMNA CLEC12A FAM153A PTCH1 CLEC4M TSKU PCSK5 MBP RFPL2 SPP2 IL27 ARMC1 JAK1 KRTAP10-9 LRFN2 CD81 KRT76 SLC12A8 ARL6IP5 KLF3 STEAP1 GFI1 ANXA2 TBC1D19 ELOVL3 DNAJB12 IL17RC ARSJ PPP1R14C DNAI2 ADHFE1 FNDC3B PACSIN1 TSR2 HACD4 GPR15LG SYNM NEU4 SYNE1 KCNJ1 BBS5 TMEM42 TMEM61 CRYGS HSPA6 MYL9 AURKAIP1 CHN1 CDK5RAP1 PTCHD3 APOBEC3A_B MS4A8 SPSB4 SLC15A4 GCN1 ARHGAP26 NDRG1 PRELID3A FBXO27 PKDCC KCNC2 BRPF3 CDK11A BCAR1 GALC IFFO2 IYD LIFR ODAD1 PLLP CCDC107 ZNF486 FFAR1 C2CD4A DNAI3 FLOT1 AXIN2 FASLG CHRNA1 STAG2 TBKBP1 CAV1 RIMKLB CELSR1 HIPK1 BRD1 DAZL VSIG4 NBPF14 TCP10L FGF1 ARL11 AMOTL2 WNT1 ZNF311 BCL6B SETDB2 C1orf216 CCDC152 LYAR LONRF2 TLR4 CDC42EP3 TEX264 AIRE FFAR2 HHAT SIK3 STK26 NUPR1 CTSS NMUR1 TMEM174 KRT72 COL16A1 RBL2 MPPED2 LTB4R ZNF674 EDA2R RAB29 SERPINA6 DCD GDAP2 ORAI2 IVL PRKN ALKAL2 AIPL1 SLFN13 LRP2 SMIM9 CPAMD8 FBXO47 COLEC12 MMP24 FCGR2A CYP4F12 EBF4 MACROH2A2 PAK1 UBE2V1 IFI6 CISD3 GALR1 LRRK2 RPL17-C18orf32 IFNA5 STOM PLA2G6 ARL17B IL27RA VSNL1 ODF1 SAA2 TSPEAR BAMBI IGF2R TEX48 ADGRE5 GLRX CASR TRAT1 IDH2 NRG1 SNUPN PARVA GPR65 PELO SGCG ATP6V0A4 SEMA4C SERPINA2 RPGRIP1 S100A9 DOCK9 ABCC2 ASPRV1 MCTP2 PTPN2 ING1 CTSC TGFBR1 PYGO1 STAT1 C1QTNF9B ZC3H12A SOCS2 IL2 PFDN1 SERPINF1 PIM1 GALM N4BP3 CAMK1D ARHGAP25 LAMA4 SPTB SLC27A1 DOCK10 MTX1 KDSR IFI44 DRGX GNG2 NFIA CYTH4 ARPC5L CCNB3 FCRL6 ISYNA1 TIMP1 SH3RF1 CARD11 FHOD1 MFAP3 SLC17A9 CTRB2 HLA-DQA1 AZI2 ADCY4 ATP6V1E2 PROB1 DIP2A BORCS5 GNLY INPP5D KCNK9 TP53I11 ABCB1 FAP ITGB6 F2R RAD54B LIPG TM7SF3 CAMK2G SORCS2 CORO1A GATA6 SMG6 RDM1 S100P IGFBP3 ADD2 ETNK2 FLT3LG ADAM12 PIGR P2RY14 SPATA7 TMEM168 EREG CADM1 GSE1 EBP PLAC8 PLD6 TUBGCP2 P2RX5 SPMIP3 UBASH3A EPS15L1 MAPKAPK2 ARAP2 CASP12 IRAK4 CHCHD6 PBXIP1 LINGO4 GNAT2 GATAD2B AHNAK F8A2 BPNT2 SELPLG WDR27 CTIF CCN2 ENPP1 TTK NCEH1 RPS11 CCL22 ADRA1B B3GNT3 AKR1A1 RNF222 MYRF PHACTR1 ZNF710 AUTS2 SVOP NEURL1 CCL18 TBL1X RNASE7 ATG4D ACTL9 OGFRL1 NDUFA6 MICAL3 BMP8A SPIDR BMP6 SNX7 RXRG OSBPL3 SFR1 STXBP4 EFHD2 DNAJA3 PPDPFL CRACR2A PRG2 TMED10 RINL SIRT2 MKX ADAM10 CPLX2 KCNH6 IVNS1ABP SV2B PSD4 ITGBL1 ELAPOR2 BRDT CFAP99 C1orf141 VSTM2A RASGRF2 NEUROG3 ADGRG5 FEZ1 SLC7A6 OSBPL2 DPP4 MAPK4 RTL5 MAP7D3 DENND4A TNFSF15 NOSIP DUSP14 CCDC42 HSH2D ALDH1A2 LAMA3 B4GALT5 BID PTTG1IP SPON2 IFNA6 ZBTB43 ECE1 LPP KRTAP10-12 NPBWR1 BUB1 PPAN BOP1 IRF5 GPR35 PRKCB BSND CXCR6 HAVCR1 IL17REL SLC35F6 RASGRP2 G3BP2 CPNE5 REPS1 MDFIC PPP2R2B DMBX1 ACAA2 PIGV MBNL2 NEDD4 BST1 NCOA7 SRL MAP3K8 ACOT11 NCAM1 IL17A CERK POC1B KCTD15 KRT36 RXRA NEK2 FCGBP NR1D1 ARHGEF40 CACNA2D2 VLDLR PLCL2 FCER2 GPR88 FCGR2C AOAH USP21 CDCP1 ZBTB2 SLC2A12 ENDOV PRODH2 PRL B4GALNT3 CTRC WDR3 STIM2 YWHAH DRC7 MYBL1 SLC25A23 NANOS3 LRRC47 MFAP3L PLA2G12B LMO4 DUSP12 HEG1 IQSEC1 KRTDAP CLN3 SLC9A4 TMIGD1 KEAP1 NLRC3 SERPINE1 AREL1 RUVBL1 GAS7 DUS2 PDE8A TAFA1 TES EDARADD BTLA ZNF626 CRBN TRANK1 PLEKHG3 HK1 CASS4 IFTAP PROZ CCR3 SH2D2A ABCB11 DMBT1 FCGR3A RAB5B CLCC1 PRSS38 KCNT2 ISM1 SMCO4 HTRA1 ACVR1B TBCD CTSG FAM3C TMEM161B ZNF98 SH3BP4 MYOM1 PTPRK RPL22L1 A2M EPS8L3 PSTPIP1 PTK2 DGKB NSMAF DRC11 HYLS1 MAPK10 SFMBT1 EGLN3 VIPR2 GLT1D1 GGT1 DNM2 CDK18 C22orf42 EFNA5 AGTRAP BLM MILR1 CCDC97 ITGA2 ALAS1 CHODL USP26 GOLGA7B IFNB1 NAGK VEGFA TMEM106B PRF1 RBM28 RFPL4B TSHZ1 RCAN2 ANKRD13A SLC49A4 GOLT1A GPR160 COL28A1 SAG ANTXR2 RGS6 LGR6 BMAL1 EXTL2 MPRIP KRT77 SLC4A10 NAV2 EVA1A RRAS2 TNRC6B CCRL2 ZNF429 KRT23 RAB11FIP1 ANO10 OASL FMN1 DNAJC17 MXI1 AGO4 CSF3 GPR148 LRFN5 IL22RA2 ZNF250 ACSS1 SPATA31D4 TNFSF9 C10orf62 FAM131B PRSS35 REN NAT9 CLEC6A ACTN4 IQCK PRR5L CAVIN2 DUSP26 PITPNC1 ITGA1 IRAG2 PLAU IL10 CYP2A13 GRHL2 CCDC83 C2CD4D CHD9 SELP EHD1 GPR171 NOD1 TEX55 STK39 MLANA ADRB1 ACP6 CD8A DUSP10 COL2A1 CYBB ADD3 SLC25A30 ATOH8 ADCY7 CRPPA RASSF10 ACE2 COL1A1 CD55 MEIKIN SPTBN4 DUSP8 HPGD SPATA31H1 NTMT1 CCL4L1 NID1 ETV1 EIPR1 SYNE3 DCPS SNAP25 SNTB1 IER2 IFI44L LMX1B CD79A GLRA1 TCEANC EIF4E3 MRPS12 SMAD3 CNPY4 TMTC2 RORC ALCAM SNX5 VPREB1 GNA15 TMEM273 CLEC19A OPN1MW2 TPD52 TSPAN6 RIPK2 NDRG2 TIMD4 LEP TPPP2 PAM TXLNB NRG4 SH2D1A DRC11L RHEX IFNA16 ZNF718 GASK1A RNF125 TMEM131 PLPP2 DAGLA SEPTIN11 GOPC ZSWIM9 JAK2 DCK RAB27B ZG16B LITAF RSU1 SLC51A KIF19 AREG ADA2 B3GNT8 RABL3 ADGRE3 S1PR1 DOCK3 IKBKB DYNLL1 SLCO4C1 CLN5 OCSTAMP ATP2B4 CKAP2L RXFP2 CCL3L3 SUPV3L1 NCBP3 GZMH DPYD FSHB CIDEB SLIT1 IFNA17 SIGLEC14 SNTB2 NECTIN3 PRR5 MCOLN3 ABTB3 DSEL NMBR IKZF3 SAMD12 CPA6 ZNF430 TSSK1B SIGLEC7 CTAGE1 C16orf90 PLAAT2 CLEC4C RAB11A EXOSC7 USP45 BACH2 PTK2B ITPRIPL1 ERAP2 ATP6V0A1 ECHDC2 NUP210 CDC42EP1 CNOT2 FHAD1 ANK3 PRKCD PRSS2 ARL14EP TNS4 SYTL2 TACR3 KRT2 MRPS18A NFKB1 KRTAP4-12 ZBP1 ST3GAL1 DLEU7 TGFA TTC39C CAMK2N1 KCNIP4 SLC9A8 IGFL1 XPNPEP1 GFRA4 YARS1 FOXQ1 SLC38A12 B3GLCT ABCA6 CLIC3 IQCF3 NXPE3 TPTEP2-CSNK1E NIPAL1 TMCC2 TMEM178B B3GALT2 PHACTR2 GAB3 RELB ADAMTS12 FMNL1 PTGDS CFAP54 RB1CC1 LY6D CFL2 CLEC2A ZNF239 RUNDC3B TRPC1 CYSLTR2 MICAL2 TMEM213 TAF1B TANK MAFF PLEKHA7 IL12RB1 KRT7 CD40LG SLAMF7 MXRA8 WDR88 ADCY9 EMP3 H4C16 SYCN CD82 RTF2 SNRK PTK6 IL6 ADGRB2 ADGRG1 CCR2 PLK2 NHSL2 NPIPB11 EHF RIN3 TNFAIP8 HKDC1 CST5 IL5RA ZBTB44 NOLC1 C11orf42 CXCR1 ZNRF3 SCX BCR PRTFDC1 MTSS1 NT5E CNGA4 STEAP2 SLC23A1 KRT86 POU2F2 GLOD5 ZFHX3 LAIR1 RASGEF1A GPR183 ASB9 CDC14A SPTSSB SSX2IP TBC1D21 IGFBP6 LAMB4 DCTPP1 THBS1 PRKX NR4A3 NCR3 PHKB RAG2 XCL2 OR56B4 ZNF750 RGS19 SCARB2 TTLL1 ERMP1 NFIX HMGN3 GCSAM SCML4 IL26 BCL2L1 ZNF22 WT1 DNAAF2 ZNF397 INSL6 CIB2 ELOVL6 CDKN2D ABCA4 FMNL2 CRCP ENPEP SOAT2 SLC7A6OS GALNT10 NEIL2 TBC1D3H TEX13B DNHD1 TMEM255A FAM180A OTUD7A PLAAT4 PLB1 ZDHHC18 PPIF LCP1 FLNA RNLS IFNG PSTPIP2 FOXD4 LHFPL7 SIPA1 RFT1 RPAP2 TTLL2 CDC37 DPEP3 TBXAS1 TUB BBX RIOX1 SLC25A26 S100A7 ZPBP2 PLA2G2A TBC1D16 RNF44 KLRG1 CORO7 FCGR3B SLC25A38 RBFOX2 INIP FLI1 TMEM51 WDR48 EIF2D WBP11 HNRNPUL1 CFH GCG MRPL10 CCDC88B KRTAP5-3 MYO1F RNASE12 RTF1 RAP1GAP2 ADRA1D A2ML1 CCDC167 MROH1 TTYH2 INSL5 GUSB SH3TC2 RUNX1 C19orf84 RASSF5 ZNF462 SNX10 TSPAN18 PRORP OCM PLEKHA2 PTGDR MUCL3 TEX30 KCNN1 ZNF556 AKNA ADAT1 ZFR2 SNAI2 CSNK1G3 ACP7 TFF2 S100A10 HMGB1 SPTLC3 LRTM3 NPVF KRT37 MGAT4A KIF5C ARF3 IFNA21 RETNLB AXIN1 ABCA2 GZMB RLN1 CXXC4 XYLB TBC1D2B PTGER4 HINT3 ALOX5AP CYBA SREBF2 SSB NOTCH2 SUPT4H1 FAM47E-STBD1 RABL2A CMPK2 EMCN DHRS3 GNAO1 DHCR24 CA2 ID2 SMAGP MIA2 AIM2 APOL3 ATG2A FAM3B LZTFL1 TMEM86A FAM131C PDE4D PRSS22 CLIC4 NEFH GMPR ARMC6 HS6ST2 HLF SPOCK2 HIP1 SORL1 SOBP MARCHF10 SPART SATB1 OR13A1 XCR1 SLC20A1 NLRC5 CIB3 PRMT1 LARGE2 HEY2 GGTLC2 MAPK13 TOGARAM2 CDH23 IL32 STYK1 NKG7 NOVA1 TMEM170B MXD1 GSTO2 AGPAT4 AIG1 EPHA2 ARHGEF39 FXYD4 SLC43A3 RCBTB2 IL36R IL12B LPCAT4 CCDC182 PDCL3 ABI3 ZNF107 UBAP1 ESPN CRYBG3 DIP2C RGMA IL23R MNAT1 RPRM CFAP298 DHRS7 GLRA3 RRM1 ARSG LTA UACA AMPD3 CHN2 CGAS USP28 DNM3 ESM1 CTSH CELF5 S100A11 ABCD1 ARL4C PARP8 MYCT1 RYR2 FAM9A TMEM179 IL15RA IL33R TUBA8 IL17RE KRI1 PLEKHA5 RNF152 NIF3L1 POGLUT2 PIK3R6 TMEFF2 DGAT2L6 IGLL5 PPP4R4 IFNA1 LRRC75B DMAC1 ADAM33 AGTPBP1 KIF2A UBE2Q2 GNGT1 IRF8 MTCL1 CCR6 AOC1 LOXL1 PRKAR2B ENKUR UST CBR3 UNC45B CRB3 ZNF28 CRYGN FAM50B GSTP1 C10orf71 GOLGA7 HASPIN RAVER2 IFNA7 PDIA3 APMAP SLC14A1 METRNL PRR29 CST7 NID2 SERPINC1 USP36 ZBED4 ZNF652 CFAP210 NBN CCDC197 ZNF609 SASH1 EML6 ELL BMP10 ITGAE FKBP11 GHR TMC5 KLF10 PDE4A CFAP69 API5 DRC2 DAB1 BIN2 CLHC1 PPIAL4A EGF SEL1L PLEK PTPN4 ATXN7L3B MATK C18orf32 SLC14A2 RPL17 TRIQK SYT6 C1GALT1 HYAL2 C16orf54 CCDC102A GSX1 KRTAP17-1 GAS6 PRKCQ MYT1 MYADM PXN RAB8B MS4A18 LCP2 ITPRIPL2 NCR2 CXCL17 KNCN CREB3L2 GPR68 YWHAQ TUBA3C SPEF2 SUV39H1 AMZ2 LUZP1 GSC PRELID1 CRY1 SPRN ANK2 NDUFB8 ZNF737 LY6E CCDC158 WFDC2 MVB12B CD70 PHF11 PRDM13 ARHGAP10 L3MBTL4 PPP3CA KIAA0319L FES GALNT3 CTAG2 ZNF396 HSF4 CD226 STX18 ZMIZ1 FBXL8 ZNF730 GAL CCDC192 PGLYRP4 SMAD7 MNS1 AEBP2 LTBP1 ITCH CAPN2 PLXNA2 RARG PLXND1 EHD4 CD22 CD244 GTF3A TLE1 PTP4A2 SIPA1L1 COPS6 VWC2 NFE2 STBD1 SH3GL1 AK2 CCSER2 GABRR2 TRAPPC10 BAIAP2L2 SLC35D3 BPIFB1 CLDND2 CLCF1 MYO1G TMED8 MAP3K4 CCDC177 RARA RNF24 F3 PRDM11 CATSPERB NCR3LG1 MAP9 KLRF2 SMCO3 INSR GARNL3 CRYBB1 RRAGD PCSK1 PRR5-ARHGAP8 TRAM2 RGS17 AKR1C1 UCP3 RNASE10 WSCD2 HRG ZBTB10 OR10V1 SLC1A2 DRAXIN TAPBP CCR5 PYROXD2 ITGB5 VPS26C JAML OR52L1 TFEB MICAL1 SLC35B1 ST3GAL5 CCL5 GZMM SCARB1 MYO1B ACVR1C GLUL CCND3 PLXNA4 PSMD12 DUSP5 SNAP47 PRKD3 MRPL16 FXYD6-FXYD2 HTR4 ARHGAP31 ARL4A RHOU IL18RAP QTMAN RFX4 ALDH1B1 CPPED1 GLIS1 MPEG1 CPVL KRT1 RBMXL1 TARP MYBPC1 RNF166 ACBD5 ZNF365 BEAN1 FAM53B GJA5 PSG9 CALHM3 C10orf90 PTAFR CXCR3 PREX1 LCA5 ZEB2 TMEM204 RAB37 WFIKKN2 KIF21A AP1S3 ENDOU EPHA4 HIF3A FAM117A STX3 SEC14L3 TSPAN16 VIL1 JDP2 POLR1A XPO6 PI16 SESN1 TRIM56 DCBLD1 RSAD2 RAMP1 RAPGEF1 TOB1 SUN5 GNG7 CMIP LRRFIP1 RAB3IL1 VWA5B1 MAP2K2 PERP EFHC2 CUBN DSE ANKRD28 HECTD1 FHL1 RSPH4A PACRG IFIT3 FA2H TMEM239 AQP12B ANXA4 ACBD7 MCOLN2 ITGAX ELK3 PTGER2 DDB2 CD72 M6PR QPRT LILRB3 MORN3 KLF13 CCDC28B LZTS1 BICC1 NME9 ATP10D CD200R1L PYGM PHLDA1 COLQ TGM6 STH GPRC5C C10orf105 CCDC169-SOHLH2 ADAMTS14 FLCN TCF7 SLC44A1 OR56A5 SRSF5 FLNB PPIAL4G ADO TIPARP PIP4K2A RUNX3 IZUMO2 LAMB3 ZNF608 TMEM163 FSIP1 ADGRG3 C21orf91 NSG1 HEMGN CALHM1 RASGRP3 ME1 EVA1C BCAP31 CD48 RADX FAM107B ZNF711 LYZL6 BCKDHA TMEM62 INPP4A PDGFB DHRS12 BLVRB VXN PIK3AP1 DLG5 DTHD1 TANC2 ANXA6 METTL9 ZBTB16 TNFSF4 MAPK1 G0S2 ACSBG2 SLC38A1 TUBA1A PTP4A3 NRG2 MUC21 ZNF485 SUSD1 KCNN3 WDFY1 ATG16L1 UCKL1 HSPA9 EDEM2 PRKAR1A TMEM45B BFSP1 IL4I1 IL18R1 CAPG CCR9 CHI3L2 RALGPS1 SLC4A4 PRKRIP1 SH2D3C GPRIN3 ENPP5 GGTLC1 SLC22A15 IL17RA UBAC2 ANP32A CTSE PILRB MAN1A1 PPP1R36 HLA-F ATG13 KRT33A MZB1 ANKRD13D TKTL1 FARP2 C8orf88 FAAH MARCKSL1 PLAAT3 MYH15 ADAP1 GSAP RPL37 ALOX5 THEMIS WDR64 SLC5A10 WDR86 MAEA LTBP2 OR52B2 DAW1 CXXC5 NOD2 IL3 ERGIC1 CAV2 CDRT4 SH2B3 MARCHF4 PDE6A ZAP70 CD300LF PLD1 CCL3 OR10R2 ZNF541 ARFGEF2 PROCR FAM110B FOXP4 RALGAPA2 PBX1
Column: 41467_2026_76101_MOESM6_ESM.xlsx-Tconv_GZMH-name

Genes (1382): JAKMIP1 CRPPA IFNGR1 FAM47E-STBD1 PRPF19 B3GNT2 PPM1L TMEM39A PLCG2 PITPNC1 ZEB2 CMPK2 IGF1 KCNMA1 GML ARMC3 ATP4B HEXB MLANA IL17A ZBED4 PTPRF D2HGDH ADCY5 COMMD10 BMP8B RAB9A XPR1 ZNF276 SENP7 DPRX ACSM6 CTR9 AP1S3 TMEM14C ANXA2 CRB2 PRSS3 LRFN2 CD70 ZNF674 F2RL1 ADAM22 PAPPA SYCP3 TRPC4AP PCF11 IL4 HERPUD2 ZDHHC20 NUGGC SLC25A26 GGA2 OMD TBC1D3H ATF7IP ENPP4 TEP1 PAPOLB MRPS27 CDX1 GCNA NSMCE4A GFI1 TRPC3 HEMK2 GDF9 SEC61B CYTH3 MS4A8 IFTAP SYNE1 TNKS NCR2 LRRC47 HACD4 NDUFB4 XPNPEP1 GNAO1 GALNT1 NKG7 TARP MKLN1 BTN3A2 NFIA HIRA MRGPRX2 HNRNPAB RCBTB2 PRB3 GIMAP1-GIMAP5 SMARCA2 GYG1 ATP9A ACSL6 PDS5B B4GALT1 IFIT1 CLRN2 ZDHHC2 SLC2A13 GNB4 RASGRP3 LYRM1 RMDN3 SLFN12L NR5A2 NID2 MED30 SCAMP1 BOC BLVRB STARD5 CD81 IMPA2 ALKAL2 CCR3 HMBOX1 PPP2R2B TENM1 FAM222A ACTRT3 MBNL3 LPCAT1 RSPH3 E2F3 SHISAL2A ABLIM2 RABGAP1L KLRF2 B3GAT1 AMZ2 RSAD2 TNFRSF1B NPBWR1 JAKMIP2 CNOT2 GPSM2 PACSIN1 A2M CLEC4C MS4A5 B3GNT7 BPGM TSEN54 PSTPIP1 LAMA3 GUCA1C VPS9D1 GSE1 GFOD1 PMEPA1 USP25 TMEM171 NBPF15 E2F7 FH SPATA13 STARD7 RAG1 EOGT STXBP5 TCOF1 COLGALT2 CST11 ELAVL4 ZNF331 DCUN1D3 FOXP4 ARID2 SCIMP PPP1R14C RPL13A CCR9 SLC25A28 PPTC7 ORM2 EXPH5 HRH4 ITPRIP COA1 MAP2K1 LRATD2 EPHA1 AGBL4 KIAA0513 MEAK7 STK16 CASP3 CIDEB FCRL6 CORO7 TTC38 AADAC IQUB ZBED2 RFC3 PDLIM1 TNFSF4 ARRB2 ZNF532 SBSPON CRIM1 PTP4A2 KLHL20 ZNF391 MOB1B LIPA DERL1 ERI2 GFPT2 MCOLN3 TMEM17 LOXHD1 TGFBR3 IFITM5 TRAT1 PDCD1 STX11 SLC38A2 MFAP5 SOAT2 HLA-DOA C17orf107 MAP6D1 PLXNA4 NFIX MICAL2 OSBPL7 EXTL2 SNX10 ERO1B ETV1 RAP2B SPTBN4 MXRA7 TSLIG3A LRRC46 PPAN IYD SMIM43 RALGAPA1 CFAP210 METTL24 FANCA SIK2 MAN2A1 CDHR3 TRMO ASAH2B GRK5 IST1 ZNF365 ZNF683 ADRA2B QTGAL FYN THEMIS HMGA2 PDE4DIP CBLB POLR1A SLC4A3 CCRL2 DCLRE1A RNF40 DYNLL1 TIMD4 RUBCNL GLB1L2 PLEK COG7 MGAT4A SNTB1 RAPGEF1 ZNF107 PRF1 NINJ2 BRCA2 NUP210 ZNF546 MAP2K2 MAP3K10 TM9SF1 CCL4L2 ARHGAP44 MT1B SLC25A29 RNF19A PIP4K2A IL17D BSX LEPROTL1 IVD TCF7L2 CISD1 GRIN3B XCL1 HHAT RXRA PODXL2 DUSP6 TCF7 FCGR3A USP24 TNKS2 AIG1 CXCR5 USP45 ST8SIA4 RWDD2B PMF1-BGLAP CCDC80 CD244 SNX25 RING1 GLIS1 SHISA7 CAV1 RASGEF1B LRRC63 ADGRG1 RESF1 DRGX TUBA4B GPR15 XCL2 PLXND1 WNK1 IL15 LYAR CNOT6L FAM47E LRGUK SH2D1A GALM FBXO41 NHLRC3 TOX ITGAE HSPH1 PZP STT3B CFAP58 KRTAP10-7 GPR52 ASL DHRS9 PRKX KIAA0232 FER ARMC2 ENOSF1 HSPA2 DUSP8 AR MACF1 ADRB2 IL21R FOS FRMD1 CXCR6 GEMIN7 LPGAT1 VASN STAG2 ADGRG6 LY86 TRARG1 N4BP3 PPAN-P2RY11 MSN EXOC4 TMBIM1 CHCHD3 ZNF821 OR51E2 B3GNT5 AMPH ERP29 SLC16A3 SUCNR1 DNAI3 ZNF692 KPNA2 HCN4 NFATC2 CUL4A CEMIP2 FCGR1A GLB1L GDF6 ZNF230 TMCC3 DPY19L2 MAP3K13 WWOX C1orf21 IDS BCL9L E2F5 RNF168 PTGDR PCID2 BUB1 SKI ABCD2 MATCAP2 HS6ST1 NAA50 USP46 GLTP ANXA1 NDP PREX1 ANLN MYCT1 NIM1K XCR1 MPPED1 VPS26C ARL5B MPZL3 NCK1 CCL26 OGFRL1 HNRNPC SPINK1 TGIF1 RHOQ JHY MDP1 RAC1 DHX36 EPHA4 ARHGAP26 ZNF501 ERN1 CCL4L1 RINL SRFBP1 CDHR1 CCT8 SAMSN1 DRAM1 POC1B SLC27A2 EIF2B4 LEKR1 ANK3 EGR1 CCL16 KIF1B FRMD4B FAM8A1 PRIMPOL F2RL2 FOSL2 SNX14 PLEKHG1 PIGT NFE2L3 BCAT1 DUSP22 PPP2R5C SLC2A1 CD164 MAP3K8 DTNA PLEKHA5 WNT11 CCL23 CCSER2 SIPA1L2 NT5E NR4A3 TES PRSS16 CCDC97 PLXDC1 SENP6 ABI3 MICU1 OR5K1 MYNN SNX7 ATXN7L1 PHOSPHO2-KLHL23 SPTLC2 CD200R1 LTB4R REEP5 PRKACB OR5K3 BICD1 CBX7 ITPR1 GIMAP6 TBC1D32 FRMD4A BCR ID2 DRD3 NELL2 ADAT1 POLR3A TIAM2 BBS7 IRAG2 TSPEAR PRKCI KATNAL1 RASGEF1A PIK3CB SPTSSB PPIAL4G LRRC2 PPP1R16B ACSBG1 ELOVL4 F2R CREB1 SHOC2 SLC25A1 SLAMF8 SLC16A7 ARAP2 KIAA0040 MAP3K20 KIFC3 TAF15 EIF5A2 IFIT3 LY9 ARHGAP35 CEBPD NUP37 SCUBE1 SETD2 KLHL14 WIPF3 PTTG2 CHPT1 SNX2 SETBP1 SLC4A5 CELSR1 ABHD17B FABP7 AHSA1 CRACDL KLHL25 HEATR9 TLE4 SLC15A4 DNAJC3 IFT88 OR6N2 SRGN GAS1 STAT4 SLFN14 AUTS2 FAM53C CHN2 PTPRC MCOLN2 FOSB TSHZ1 COTL1 CTIF APOBEC3G MS4A18 ULBP3 GPR15LG VPS37C DDX6 MIA2 SRSF7 SH3TC2 ITGBL1 HASPIN ATP1B3 PDGFRB HACD2 UBXN6 SLC5A3 KIF11 GAS7 RGS9 COL4A1 HOXC6 NOAZFP TANC1 LDHA ARSD HARS1 PORCN TRIM39 ARHGEF28 SYTL2 RWDD4 NHLRC2 IFNE DTHD1 DGKQ FCRL2 NCBP3 YPEL5 PUS10 PIK3R1 NCOA1 ITM2C CHI3L2 CX3CR1 KLHL23 IFNB1 SEMA7A MLLT3 SLC4A4 JMJD6 CCL18 PILRB H4C2 GZMH ZNF22 PLCL2 MRPL10 MCF2L2 VNN2 STK39 ATF3 PTPRM H1-0 BHLHE40 APMAP LDB2 GRAMD4 POP4 CMIP EHHADH SNAP25 TBCD ISG20L2 ADARB1 SGCE TSSK4 PGGHG NID1 ETF1 RNF135 STK26 PDE4B SPP2 CAV2 N4BP1 JADE1 BCAR3 ERN2 SLC7A5 SLC23A1 FHIP2A UPP1 ASPN AGAP1 IFRD1 TLR3 CDC50B PICK1 RAET1L ATP8A1 TOGARAM2 CLDND2 SLC52A1 MAPK1 RAB27B PDGFB DIP2C DCUN1D5 ORAI1 HSPA9 MBP IL13 SELPLG NMI NPIPA5 PSMB6 TXNRD3 RRAS2 TIGIT CGGBP1 CXCR4 QTMAN PIK3CG ARL5C FBXO10 ACSL5 STYK1 PRKCE DMRTB1 SCML4 REEP4 SIK3 CAPN3 RAVER2 DKK3 SPON2 KIF21A SPOPL UTP3 SCN2A CUBN PBX1 SH2B2 TMEM9 NOD2 TRAPPC10 DGKG FAM177A1 ZNF165 RPL28 TGFBI IL36G ABCB11 KRTAP12-4 SPMIP3 ZC3H11D PON2 ERICH1 SYTL3 UBAC2 MYL9 SNCA SLC9B2 KL TGFB1 DPP8 ZC3HAV1 LITAF TNFRSF9 SIM1 LMO4 TRIM39-RPP21 PHLDB2 TMEM33 TUBB4A MRPL18 MARCHF4 NEK2 GAS6 GPR137B ACTR10 AOAH PRR5L TNFSF9 LCP1 FHAD1 EEIG2 IL17C ASTL GPR174 UQCRQ ADRB1 ABHD17C MN1 MYO1B CYRIA CPNE7 OR52A1 TESC SPRED1 GZMB EFCAB9 SNTA1 YWHAQ ORAI2 PTPRE EPB41L5 ZFP36L2 MNDA B4GALT5 EFNA5 ADORA2B STARD3NL DYRK2 IFNG PYROXD2 TNFSF14 METTL21A CA5A ANXA6 ENSA CAPRIN2 ZNF644 PRELID3B CSNK1G2 SAV1 CD8A FOXD1 VMO1 NAB1 ELL2 GAB3 LANCL3 PLA2G6 GALNT11 PRDM7 ACTRT2 DEPDC4 EPS15 MIDEAS ST3GAL5 ZFP64 RAB27A KIAA1549 BCORL1 KDM2B SYDE2 CSRNP1 SAP30L HAPSTR1 STEAP1B ACOT4 KRT74 CRTAM CDC20B IL17REL MYO6 KLHDC4 GPR18 OPTN GNG5 MYBL1 PYGL CLIC3 LOXL4 LMO2 ADGRG5 ZBTB42 MS4A1 NR4A2 NSUN2 ZBTB25 MORC1 KIF4A ZFP36 GYG2 PTGS2 CCND2 B4GALT6 STBD1 STOM GTPBP8 TNFAIP3 LCORL BMP8A ALG2 CASP8AP2 NECTIN3 RBM28 MSC GNG2 SEMA5B POU2AF2 ADPRHL1 LYZL6 ATP6V1E2 KLHL32 SNRPA PLCB1 ZNF71 FCRLB GALNT4 TBC1D3B CARHSP1 TBX21 NHSL2 LEAP2 OR5K4 DNAJB2 ERCC1 ST8SIA1 MORN3 CXCL5 RUBCN PLCB3 SOAT1 B4GALNT3 CDK17 MCTP2 NEU4 ATP6V1A ZSCAN22 NADK2 TNIP3 TMEM200A TPRG1 BBIP1 ADGRE5 DEPDC1B TNS4 MTMR12 ERGIC1 FBLN5 P2RX1 IL20RA SMARCD1 FGFBP3 SMCHD1 ACSM1 POFUT2 WDSUB1 RPL37A HMGXB3 HOMER1 CCL3L1 TMEM109 ATXN1L PPP1R14B ATG7 GPAT2 KMT2D SETD9 KCNN3 ATXN1 NEK7 CNN2 SLFN11 LRP2 KLF12 DNAJC17 GGTLC1 PGBD2 FILIP1 RUNX3 SPDYE6 STK17A DCAF13 ATP5MJ METTL2A USP28 SLC34A2 DUSP2 PCNT KLF6 PRKCD ENC1 CFLAR ITGB2 ME2 CCR1 ZHX2 TRA2A TRPS1 EHF RIPK1 TIPARP LEP ARHGAP20 ZNF316 C8orf89 MYC SKIL SLC9B1 ZMYND11 OLIG3 LVRN AEBP2 KIF13B TTC39B ZSWIM6 IRGM FLNA IL22RA2 CD58 CPNE8 DCPH1 VSX1 NAV2 CD48 PON3 ATP6V0A4 PARD6G SRRT ARMC6 UHRF2 IFNA21 SLF1 PGPEP1L DYNC1H1 CCIN DDX39A KCNQ5 EZR P2RY11 NRG2 MYO5B SLC1A2 RGMA SLC25A20 MATK RILPL2 CCL15 KRT2 PDCL2 FGFBP2 IL26 CCL3 MKI67 PER2 RHBDL2 CST5 SALL4 PRTFDC1 ARSB AP2B1 CHMP4A ATXN7 IL37 GPR132 ITGA4 AGA TWSG1 FYCO1 RHBDF2 HS6ST2 ZBTB1 STYX THNSL2 CBR4 PNPLA8 RFX3 SLAMF7 AMACR RNF122 CPD CXCR3 CD86 REL C12orf42 FAM110B MCIDAS IL21 METRNL GZMM OSBPL11 BMPR1A RABGGTB OXCT2 CNR2 PRKCH CHRNE SLC1A7 ZNF750 GZMA PLSCR1 RBL2 RANBP2 SEMA4D PPP3CA SCARB1 TUBA4A FNTA MMRN1 JCAD MKKS PPP1R13B EPHX4 NMD3 PDZD4 TCP1 PREP C19orf84 LTBP2 GIMAP2 NR6A1 LGR6 ETV5 CCDC39 SPC25 PYHIN1 NXPH4 DYNC2H1 MAPRE2 UGT8 PABPC1 CA13 ITCH HOXC4 MYO3B NEIL3 TC2N RCAN2 MYL4 ZNF782 ZSWIM4 NLRC5 ALKBH3 FCGR2C CCR2 UTRN NCR3LG1 ACTR6 CTAGE1 RCOR2 WDR18 ZNF853 CEBPZOS CFAP119 LTF FBXO34 RGCC FCGR2A SLC5A9 FAM131C VPS33A NIN BPNT1 ENPP5 SLC10A1 SLX4IP RAPGEF2 BBX KIAA0319L RYR2 SLC6A7 EOMES GAD1 EXOSC9 KRABD1 HNRNPLL PCNX2 ABHD17A SMAD5 AGO2 CFAP53 ZNF502 PODN LRBA CD300A IL12B SS18L2 ANXA13 ZNF827 DUSP4 DAB2IP RNF125 TLE3 TAGAP SEMA4A RTP5 E2F8 PLCXD2 CMC1 TRIM5 RRM2B PRKCG NKIRAS1 PTK2B S1PR5 VIPR2 SNX30 MBOAT4 MTHFD1L PAM IKZF3 RTL3 KLF10 SLFN5 S1PR3 GGA3 HDDC2 ANXA5 HNRNPDL KIAA0825 ETFB EPHA2 TAAR2 GALNT10 VWA8 CAB39 UBXN2B LYST SPAG1 FCRL3 ULBP1 CCR5 WSB2 ATM ADAMTSL4 FNIP2 ZAR1L DHX9 WDFY1 RRM2 MTSS1 RLIG1 HLA-DPA1 EIF4EBP1 IQGAP2 AREL1 AKAP11 CABLES2 FCGR3B DCBLD1 SERF2 YES1 RASA3 POU3F1 DLG5 FMN1 MYO1F UTP23 DNAJC1 LIPI CSRNP3 QSOX1 AMN1 IFIT1B CPOX PTPN2 SAMD3 KRTAP12-3 CLDND1 CRCP MAPKAPK2 LILRB3 MTG1 SPMIP2 CST7 CASP12 SLC25A32 PILRA SYNM ZNF541 SMAD7 FCHO2 BICDL1 FYTTD1 SLCO4C1 USP36 NFATC1 CPVL PSMC6 PAPOLG YWHAZ GLT1D1 RTL6 GRIK2 GTF2B ATP6V1G3 RND1 NELFCD NPTX2 GCLM LIPG TMEM135 IFNL1 TMEM244 KLRG1 IQCN SFMBT2 IGFBP6 NMRAL1 FASLG ADAMTS6 NAT9 CHST6 TBC1D2B KRT71 ANKRD46 GLTPD2 MYADM DENND4B ATP9B RDM1 CCL5 PALD1 ACBD5 TMEM43 UTP15 LHX4 IGFBP2 ATOSA SEC24C TTC14 PELO EDARADD ABCG1 CTSG IFI16 BLVRA ZBP1 CD2AP BRDT SFRP4 HSD17B12 MED28 WASL FCRL4 ZNF768 ZFYVE1 DNAJC6 PARP8 CXCL13 MAP9 HLA-DPB1 HS3ST1 CTSC GGTLC2 C12orf75 DIPK2A OR2B11 CYP2F1 TYSND1 RETNLB SPRY2 TAS2R42 CHMP4C AZI2 DENND4A CXCL3 ZBTB26 OASL NOCT CXCL12 TENT4B EXOC5 ESM1 AKNA ELMO1 GASK1A FAABTP ZNF80 APBA2 SLC20A1 DCK HOPX ITGA1 CD44 ELOVL5 ABHD13 IL2 GATA6 FGFR2 GZMK DNAJB6 HOXC5 HDC ADAMTS14 POU2F1 CD96 AARS1 SYT16 RPL15 CADM1 SLC17A3 CCL3L3 DIABLO PICALM KCNG2 FBXO3 PEG10 SMTNL1 ZBTB17 MVB12B SLC30A7 APOBEC3H COL28A1 C10orf105 NIBAN1 HAO2 POLB EXTL3 IGFBP3 KRT5 VCAM1 HSPA6 YARS1 SLA2 ARPC5L ELL
Column: 41467_2026_76101_MOESM6_ESM.xlsx-Tconv_GZMK-name

Genes (67): ZNF683 TCF3 NFYC ELK4 FOXD1 SIX5 NFYA ERF TCF7L2 MAF LMO2 EBF1 CTCFL BATF ARID3A JUND IRF5 KLF2 MEF2D CTCF JDP2 NFATC2 IRF3 BACH1 RUNX1 NR2F2 IRF4 FOS NFYB HIVEP3 JUNB NFE2L3 FOSL1 RORC LEF1 FOSB RARA RELB NR2C2 ID3 NFKB2 NFIX TCF7L1 NR2F1 NR3C1 POU2F1 SNAI2 TCF7 REL SMARCC1 MAFB STAT6 EOMES KLF11 FOSL2 SP4 FIGLA POU2F3 GLI3 YY1 SNAI1 BCL11B RUNX2 IRF1 GABPA HIVEP1 TBX21
Column: 41467_2026_76101_MOESM8_ESM.xlsx-pos_GeneScores_TF-GeneScoreMatrix_name

Genes (64): LEF1 ETV5 HIVEP3 ETS1 IRF5 MEF2A NFE2L2 IRF1 YY1 NR3C1 IRF9 NFE2L1 NFE2L3 BATF SP6 NFKB1 FOSB REL NR1D2 ARID3A SMAD4 NR4A1 NR1D1 PITX2 CIC KLF3 EOMES RUNX2 POU2F2 NFATC2 HIVEP1 NFKB2 RORB KLF12 SMARCC1 TBX21 JUN HMGA1 RORC BCL11B FLI1 RORA BACH1 FOS MEF2C EHF IRF4 ESRRA TCF7 YY2 KLF2 JUNB MEF2D FOSL1 MAF MAFF KLF11 TOPORS ELK1 JUND NFYC RELB FOSL2 MAFK
Column: 41467_2026_76101_MOESM8_ESM.xlsx-pos_GeneIntegrated_TF-GeneIntegrationMatrix_name

Genes (33): GFI1 CIC MEF2B ETV4 ETV1 KLF7 ELK3 ETV7 NFE2 MESP1 KLF14 ETV6 LYL1 BACH2 NFATC3 MGA TBX4 ETV5 PRDM1 ETS1 NR2E1 MAFK POU3F4 TCF4 FOXP3 BHLHE41 IRF8 SPIB SP5 KLF4 TBX1 SP6 MEF2A
Column: 41467_2026_76101_MOESM8_ESM.xlsx-neg_GeneScores_TF-GeneScoreMatrix_name

Genes (38): ETV7 ETV6 NHLH1 MZF1 TCF4 RREB1 RUNX1 STAT2 BACH2 MAFG ESRRG CTCF MESP1 STAT6 ELF4 ZEB1 LYL1 CBFB ETS2 NFYA TCF7L1 GFI1 SPI1 ETV1 TCF7L2 SIX5 GABPA ZNF683 ELK3 FOXP3 PRDM1 IRF2 ELF1 ETV3 ELF3 KLF7 CEBPZ SMAD1
Column: 41467_2026_76101_MOESM8_ESM.xlsx-neg_GeneIntegrated_TF-GeneIntegrationMatrix_name

Genes (119): PAK2 CD83 OAZ1 IGFLR1 NFKBIA ZNF281 DNAJB1 CCDC6 TGIF1 TNFRSF4 ZFAND5 TNFRSF18 PTPRC PPIA ICA1 DUSP4 HLA-DRB1 TASL ENTPD1 HSPA1B IL6ST NFKB2 RHBDD2 TOX2 ANKRD10 MTHFD2 HIVEP1 SOCS1 SIRAL2 EBI3 SNX5 RHOB LBH PRKAR1A HLA-DRB5 SNX9 PDIA6 FKBP1A DUSP1 ABCC1 BACC1 IRF4 PELI1 SLA SLC25A3 FCRL3 SRGN IQGAP1 HLA-DRA IL21R GADD45G SPOCK2 FAM174B HSP90AB1 ETV7 GEM HLA-B HSPB1 IGFL2 TSC22D3 DNAJA1 HLA-DPA1 HSPA1A PGAM1 IGFBP4 ARID5A SQSTM1 VCP DNPH1 TSPAN5 CARD16 HLA-DQB1 CFLAR F5 RBPJ CCND2 TNIP1 CKS2 PRKCH NPDC1 TNFAIP3 INPP5F DTHD1 ZC3H7A NR3C1 CCND3 ETV6 GK STAT1 ISCU HLA-DQA1 PTPN1 CD82 FKBP5 MAP1LC3A HLA-C YWHAB HSPD1 SMAP2 HLA-DPB1 BATF CMTM6 CCDC50 NCF4 SERPINH1 TSPYL2 ALOX5AP JUNB CCNI SOD1 PRDX1 ACTB COL9A2 HLA-A CD7 RNF19A KLF6 SH2D2A HSP90AA1
Column: 41467_2026_76101_MOESM9_ESM.xlsx-Net1-Treg-Tfr-Target

Genes (22): JUNB IRF5 RELB JUN FOSL2 FOSB HIVEP3 BATF FOS JUND NFKB1 REL NFATC2 RORA NFE2L2 NFKB2 NR4A1 IRF4 NR3C1 IRF9 IRF1 HIVEP1
Column: 41467_2026_76101_MOESM9_ESM.xlsx-Net1-Treg-Tfr-Source

Genes (224): FAM53B NR4A3 SPPL2A CCDC124 UBE2D3 PELI1 HERPUD1 EED CISD3 RAB10 BTG3 SRGN PPP1R15A TNFRSF4 PPIA PHB2 PBX4 MAP3K8 SLC7A5 HLA-DRB1 SLC1A5 SH2D2A SDF4 SQSTM1 TNFRSF18 MRPL41 PDCD1 PCBP1 B3GNT2 PDIA6 ODC1 SLC25A3 SLC75A1 TNIP1 IGFLR1 STARD7 RAB11FIP1 SRSF2 ID3 IER5 CD7 CCT4 RUNX3 PIM3 SOCS1 PTGES3 FMNL1 SRSF7 IRF4 MAP1LC3A SYNGR2 YWHAZ INPP5F RHBDD2 PSMA6 ZC3H12D EBI3 NFAT5 BAK1 TOP1 TRAF3 INPP1 HLA-E TNFRSF9 LMNA LRRC61 SURF4 MAP2K3 ACTR1B ZBTB32 LGALS3 UBE2D2 LTB CD82 SERPINB9 GK TNFAIP3 CYBA KDM6B B2M DDIT4 NINJ1 ZFP36 SDC4 TNFRSF8 GRB2 RARA MIIP PPIF WSB1 MDFIC CCR8 CTNNB1 LRRC32 MRPL4 CRADD ZFP36L1 PFKP BATF COX5A KCNN4 IL4R FOXP3 RBKS DUSP4 HLA-DMA SFT2D1 LY75 SGPP2 ZFAND5 DNAJA1 ARPP19 JUNB CAMK1 POLR2E GRINA EPSTI1 F5 NFKB2 DNPH1 ASB2 YWHAQ ZC3H12A CDC37 NFKBID IL21R PSMB9 ENTPD1 ARPC2 DUSP2 GEM REL SLCO4A1 CTLA4 LASP1 TAPBP RHOH EMD HSPA1B CD83 RANBP1 CCND2 ID2 RFTN1 HLA-C EIF4A3 CSRNP1 STX11 H3-3B CDKN1A HIVEP3 ARID5B ZC3H7A CXCR3 BCL2L1 PRNP CYCS PLAGL2 ICAM1 HSPB1 ACTN4 ETV7 CCL22 HTATIP2 IL12RB2 ZNRF1 TNIP2 TXNDC11 EMC6 PAM HM13 LAYN CISD2 TAP1 HNRNPLL FCRL3 IRF5 HLA-DRB5 TNFRSF1B ICOS AKIRIN2 CD58 STAT1 ATP1B1 HSPA1A EFHD2 NAMPT HLA-DQA1 PAK2 CYRIB TNF SAT1 PMAIP1 CFLAR HLA-DRA HDAC7 MYO1G RBM17 STAT5A CDK6 FIRRM RELB IFI6 CTSC TRIB1 FAS CKS2 TRAF1 NFKBIA VDR KDM2B MCL1 PHLDA1 IL2RB AURKAIP1 STAT3 RHOG PTPN1 SLC3A2 PGAM1 NDFIP2 ANKRD10 TYMP SNX9
Column: 41467_2026_76101_MOESM9_ESM.xlsx-Net1-Treg-Trm-Target

Paper: PMC13586225 (part 10 of 11)
